Paper: PMC11654211
Gene lists read by software from the paper's tables and supplementary files (Rummagene). Names were converted to human gene symbols, whatever the organism studied; row order is not kept.

Column: jpr-17-4263.nxml-Table_2-Item
Genes (14): BBS9 C12orf57 C2 C3 C4A C5 C6 C7 C9 NUCLEOLIN PLAC8 POLR3H SUPT20H TBL1XR1
